Paper: PMC6262977 (part 2 of 2)
Gene lists read by software from the paper's tables and supplementary files (Rummagene). Names were converted to human gene symbols, whatever the organism studied; row order is not kept.

Column: 13073_2018_601_MOESM2_ESM.xlsx-Table_S1-Table_S1_T-test_results_for_Combination-arm_between_GR_and_NR_before_any_treatment
Caption: (Pearson correlation cutoff ≥ 50% correlation). The logR values of 109 genes, located at **2**  Table S1. Genes and loci with significantly difference in logR estimates between the two extreme response groups GR and NR (t-test, FDR p-value < 0.05), unique for the Combination arm. (XLSX 11 kb)
Genes (109): AARS2 ABCC10 ABCF1 ANKS1A ARF3 ARFRP1 ATP6V1D BAG6 BRD2 BYSL C6orf47 C6orf89 CCHCR1 CCNT1 CDC5L CIPC CSNK2B CUL7 DCAF5 DDX23 DDX39B DEK DHX16 DIDO1 ECHS1 EHMT2 EIF3A ERH FAM204A FBXO9 GTPBP2 HSP90AB1 IFT43 ILRUN KANSL2 KCTD20 KDM1B KLHDC3 LEMD2 LSM14B MAD2L1BP MAPK14 MCM3 MCMBP MDC1 MED20 MED6 MRPL14 MRPL2 MRPS18A MRPS18B NFKBIL1 NHLRC1 OSBPL2 PALS1 PIGH POLR1C POMT2 PPDPF PPP2R5D PRR3 PSEN1 PSMA7 RBM25 RND1 RNF141 RPL7L1 RPS21 RRP36 SEC23IP SEL1L SENP1 SLC35B2 SLIRP SNRPC SNW1 SPATA7 SRPK1 SS18L1 TAF11 TAF4 TAF8 TBCC TBK1 TIAL1 TJAP1 TMBIM6 TMED10 TRIM27 TRIM39 TTLL5 TUBB TUBGCP2 UBR2 USP47 USP49 UTP3 VARS1 VTI1B WDR11 XPO5 YIPF3 YTHDF1 ZC3H14 ZFYVE1 ZFYVE26 ZNF318 ZNF511 ZSCAN16

Column: 13073_2018_601_MOESM7_ESM.xlsx-Table_S6-Table_S6_Genes_where_30_of_tumors_had_gain_or_deletion_at_week_25_in_Chemotherapy-arm
Caption: than 30% of the non-responding tumors still exhibit gain of 1q, 8q23-q24, 16p13-p11, and 1**7**  Table S6. Aberrant genes in > 30% of the samples at week 25 within the Chemotherapy arm. (XLSX 72 kb)
Genes (2030): A4GALT AARD AARS1 AASDHPPT ABCB10 ABCG4 ABL2 ABR ACAP1 ACAT1 ACBD3 ACBD6 ACKR1 ACO2 ACP6 ACR ACSF3 ACTA1 ACTG1 ACTN2 ADA2 ADAD2 ADAM15 ADAMTS18 ADAMTSL4 ADAR ADAT1 ADCY10 ADCY8 ADGRB1 ADGRG1 ADGRG3 ADGRG5 ADIPOR1 ADM2 ADORA1 ADORA2A ADORA2B ADPRM ADSL ADSS2 AFMID AGO2 AGT AHCTF1 AIDA AIFM3 AIM2 AIPL1 AKAP10 AKAP11 AKT3 ALDH3A1 ALDH3A2 ALDH9A1 ALG11 ALG12 ALG9 ALKBH5 ALKBH8 ALOX12 ALOX12B ALOX15 ALOX15B ALOXE3 ANGEL2 ANGPTL1 ANKFY1 ANKK1 ANKRD11 ANKRD34A ANKRD35 ANKRD45 ANKRD54 ANP32E ANXA13 ANXA9 AP1B1 AP1G1 APCS APH1A APOA1 APOA2 APOA4 APOA5 APOBEC3C APOBEC3D APOBEC3F APOBEC3G APOBEC3H APOC3 APOL1 APOL2 APOL3 APOL4 APOL5 APOL6 APRT AQP10 ARC ARCN1 ARF1 ARFGAP3 ARHGAP30 ARHGAP39 ARHGAP44 ARHGAP8 ARHGEF11 ARHGEF15 ARHGEF2 ARID4B ARL11 ARL16 ARL8A ARNT ARPC5 ARRB2 ARSA ARV1 ARVCF ASAP1 ASCC2 ASCL5 ASGR1 ASGR2 ASH1L ASPA ASPHD2 ASPM ASPSCR1 ASTN1 ATAD2 ATF3 ATF6 ATM ATMIN ATP1A2 ATP1A4 ATP1B1 ATP1B2 ATP2A3 ATP2B4 ATP2C2 ATP5MG ATP6V0D1 ATP6V1E1 ATP6V1G3 ATP7B ATP8B2 ATPAF2 ATXN10 ATXN1L AURKB AXDND1 B3GALNT2 B3GALT2 B4GALT3 B9D1 BACC1 BACE1 BAHCC1 BAIAP2 BAIAP2L2 BANP BATF3 BCAN BCAR1 BCL2L13 BCL6B BCL9 BCL9L BCO1 BCO2 BCR BEAN1 BID BIK BIRC5 BLZF1 BNIPL BOP1 BORCS6 BPIFC BPNT1 BRD1 BRINP2 BRINP3 BROX BTG2 BTG4 BUD13 C11orf52 C11orf65 C11orf71 C11orf87 C16orf46 C16orf95 C1QBP C1QTNF1 C1QTNF6 C1orf105 C1orf115 C1orf116 C1orf198 C1orf21 C1orf35 C1orf53 C1orf74 C22orf15 C22orf23 C22orf31 C22orf39 C22orf42 C2CD2L C4BPA C4BPB C8orf33 CA14 CA5A CA6 CA7 CAB39L CABIN1 CACNA1E CACNA1I CACNA1S CACNG2 CACYBP CADM1 CADM3 CALB2 CAMK1G CAMKK1 CAMSAP2 CAMTA2 CANT1 CAPN2 CAPN8 CARD10 CARD14 CARD16 CARD18 CARMIL2 CASP12 CASP4 CASP5 CASQ1 CBFA2T3 CBFB CBL CBX2 CBX6 CBX7 CBY1 CCDC102A CCDC116 CCDC117 CCDC122 CCDC134 CCDC137 CCDC157 CCDC181 CCDC185 CCDC190 CCDC40 CCDC42 CCDC57 CCDC70 CCL17 CCL22 CCN4 CCSAP CCT3 CCT8L2 CD160 CD1A CD1B CD1C CD1D CD244 CD247 CD34 CD3D CD3E CD46 CD48 CD55 CD5L CD84 CDADC1 CDC42EP1 CDC42SE1 CDC45 CDC73 CDH1 CDH11 CDH13 CDH16 CDH3 CDH5 CDH8 CDK10 CDK18 CDPF1 CDRT15 CDRT15L2 CDRT4 CDYL2 CECR2 CELF3 CELSR1 CENATAC CENPF CENPL CENPM CENPN CENPT CENPV CEP164 CEP170 CEP350 CERK CERS2 CES2 CES3 CES4A CFAP126 CFAP141 CFAP20 CFAP263 CFAP45 CFAP52 CFAP68 CFDP1 CFHR2 CFHR4 CFHR5 CGN CHADL CHD1L CHD3 CHEK2 CHI3L1 CHIT1 CHKB CHMP1A CHMP6 CHRM3 CHRNB1 CHRNB2 CHRNE CHST4 CHST5 CHST6 CHTOP CIAPIN1 CIART CIBAR2 CIMIP4 CKAP2 CKLF CKS1B CLDN5 CLEC10A CLEC20A CLEC3A CLK2 CLMB CLTCL1 CLUH CMC2 CMIP CMTM1 CMTM2 CMTR2 CNGB1 CNIH3 CNIH4 CNMD CNOT1 CNST CNTN2 CNTNAP4 CNTROB COA6 COG2 COG3 COG4 COG6 COG8 COL22A1 COLEC10 COLGALT2 COMT COP1 COPA COQ8A COTL1 COX10 COX20 CPB2 CPNE7 CPT1B CR1 CR1L CR2 CRABP2 CRB1 CRCT1 CREG1 CRELD2 CRISPLD2 CRK CRKL CRNN CRP CRTC2 CRYAB CRYBB1 CRYBB2 CRYBB3 CSDC2 CSF2RB CSNK1D CSNK1E CSNK2A2 CSRP1 CTC1 CTCF CTNS CTRB1 CTRB2 CTRL CTSK CTSS CTU2 CUL5 CWF19L2 CX3CL1 CXCL16 CXCR5 CYB5B CYB5D2 CYB5R1 CYB5R3 CYBA CYBC1 CYC1 CYP11B1 CYP11B2 CYP2D7 CYRIB CYSLTR2 CYTH1 CYTH4 DAP3 DARS2 DBNDD1 DCAF5 DCAF6 DCAF8 DCST1 DCST2 DCXR DDR2 DDX10 DDX17 DDX19A DDX19B DDX28 DDX59 DDX6 DEDD DEF8 DEGS1 DENND1B DENND3 DEPDC5 DERL2 DERL3 DESI1 DESI2 DGAT1 DGCR2 DGCR6 DGCR8 DGKH DHDDS DHODH DHRS12 DHRS7C DHX33 DHX38 DHX9 DISC1 DISP1 DIXDC1 DLAT DLEU7 DLG4 DMC1 DNAAF1 DNAAF11 DNAH14 DNAH17 DNAH9 DNAJB7 DNAJC15 DNAL4 DNM3 DOC2B DOK4 DPAGT1 DPEP1 DPEP2 DPEP3 DPH1 DPM3 DPT DRC3 DRC4 DRC7 DRC8 DRD2 DRG1 DRG2 DRICH1 DSCAML1 DSTYK DTL DUS1L DUS2 DUSP10 DUSP12 DUSP18 DUSP23 DYNC1LI2 DYNLRB2 DYRK3 E2F4 EBPL ECM1 EDARADD EDEM3 EEF1D EFCAB6 EFNA1 EFNB3 EFR3A EGLN1 EIF2D EIF3D EIF3H EIF3L EIF4A3 EIF4ENIF1 EIF5A ELAC2 ELF1 ELF3 ELFN2 ELK4 ELMOD1 EMC8 EMID1 ENAH ENDOV ENGASE ENO1 ENO3 ENOX1 ENPP2 ENPP7 ENSA ENTHD1 EP300 EPHX1 EPN2 EPPK1 EPRS1 EPSTI1 ERICH6B ERO1B ERRFI1 ESD ESRP2 ESRRG ESS2 ETNK2 ETV3 ETV3L EVPLL EXO1 EXOC3L1 EXOC8 EXPH5 F11R F13B F5 FA2H FAAP100 FAM124A FAM135B FAM163A FAM177B FAM20B FAM216B FAM227A FAM78B FAM89A FAM91A1 FANCA FASN FBXL8 FBXO28 FBXO31 FBXO32 FBXO39 FBXO7 FBXW10 FBXW10B FCAMR FCER1A FCER1G FCMR FCRL1 FCRL2 FCRL3 FCRL4 FCRL5 FCRL6 FCRLA FCRLB FCSK FDPS FDX1 FDXACB1 FER1L6 FGF11 FH FHOD1 FIRRM FLAD1 FLCN FLG FLG2 FLVCR1 FMN2 FMO1 FMO2 FMO3 FMO4 FMO5 FMOD FN3K FN3KRP FNDC3A FOXC2 FOXF1 FOXH1 FOXL1 FOXO1 FOXR1 FOXRED2 FREM2 FSAF1 FSCN2 FXYD2 FXYD6 FXYD6-FXYD2 GAA GAB4 GABARAP GABARAPL2 GABPB2 GAL3ST1 GALNS GALNT2 GALR3 GARIN4 GAS7 GATAD2B GBA1 GCAT GCSAML GCSH GEMIN4 GGA1 GGPS1 GGT1 GGT5 GGT6 GGTLC2 GID4 GINS3 GJA5 GJA8 GLI4 GLP2R GLUL GML GNB1L GNG4 GNPAT GOLPH3L GOLT1A GON4L GORAB GOT2 GPA33 GPAA1 GPALPP1 GPATCH2 GPATCH4 GPIHBP1 GPR137B GPR161 GPR20 GPR25 GPR37L1 GRAMD4 GRAP2 GREM2 GRIA4 GRK3 GSC2 GSDMC GSDMD GSE1 GTF2F2 GTPBP1 GTSE1 GUCD1 GUCY1A2 GUCY2D H2AC25 H2BC21 H3-3A H3-4 HAPLN2 HAS3 HAX1 HCN3 HDAC10 HDGF HDHD5 HEATR1 HEXD HGS HHAT HHIPL2 HHLA1 HIC2 HINFP HIRA HJV HLX HMBS HMCN1 HMGN2 HMGXB4 HMOX1 HNRNPA1L2 HNRNPU HOATZ HORMAD1 HORMAD2 HPS4 HS3ST3A1 HS3ST3B1 HSBP1 HSCB HSD11B1 HSD17B7 HSDL1 HSF1 HSPA6 HSPB2 HTR2A HTR3A HTR3B HYOU1 IARS2 IBA57 IER5 IFI16 IFT27 IFT46 IGFN1 IGLL1 IGSF8 IGSF9 IL10 IL10RA IL17RA IL17REL IL18 IL19 IL20 IL24 IL2RB IL34 IL40 IL6R ILDR2 ILF2 INAVA INPP5J INPP5K INSRR INTS3 INTS7 IPO9 IQANK1 IQGAP3 IRF2BP2 IRF6 IRF8 ISG20L2 IST1 ISX ITGA10 ITGAE ITLN1 ITM2B ITPKB IVL IVNS1ABP JAML JMJD4 JOSD1 JPH3 JRK KARS1 KATNB1 KBTBD3 KBTBD6 KBTBD7 KCNAB3 KCNG4 KCNH1 KCNJ10 KCNJ12 KCNJ4 KCNJ9 KCNK1 KCNK2 KCNK9 KCNN3 KCNQ3 KCNRG KCNT2 KCTD11 KCTD17 KCTD19 KCTD3 KDELR3 KDM5B KDM6B KHDRBS3 KIAA0040 KIAA0513 KIAA0753 KIAA0930 KIAA1614 KIAA1671 KIF14 KIF1C KIF20B KIF21B KIF26B KIFAP3 KIFC3 KIRREL1 KISS1 KIT KLHDC4 KLHDC8A KLHDC9 KLHL12 KLHL20 KLHL36 KLHL38 KMO KMT2A KPLCE KPNA3 KPRP KREMEN1 KRTAP21-1 L3MBTL2 LACC1 LAD1 LAMB3 LAMC1 LAMC2 LAMTOR2 LARGE1 LAX1 LAYN LBR LCE1B LCE1C LCE1D LCE1E LCE1F LCE2A LCE2B LCE2C LCE3A LCE3B LCE3C LCE3D LCE3E LCE4A LCE5A LCP1 LDHD LEFTY2 LELP1 LEMD1 LGALS2 LGALS3BP LGALS8 LGR6 LHFPL6 LHFPL7 LHX4 LHX9 LIAT1 LIMK2 LIN9 LINGO4 LIX1L LLGL1 LLGL2 LMNA LMOD1 LMTK1 LMX1A LOC102724197 LPGAT1 LRATD2 LRCH1 LRRC14 LRRC36 LRRC52 LRRC63 LRRC71 LRRC75A LRRN2 LTAP1 LY6H LY6K LY9 LYNX1 LYPD2 LYPD8 LYPLAL1 LYST MAEL MAF MAFA MAFF MAL2 MAP10 MAP1LC3B MAP2K3 MAP2K4 MAPK1 MAPK11 MAPK7 MAPKAPK2 MARK1 MARVELD3 MB MBTPS1 MC1R MCAT MCHR1 MCL1 MCM5 MDM4 MEAK7 MED15 MED30 MED31 MED4 MED9 MEF2D MEI1 METRNL METTL13 METTL16 METTL25B MFAP4 MFNG MFRP MFSD6L MGAT3 MGST3 MICAL3 MIEF1 MINDY1 MINK1 MIS12 MLC1 MLKL MLLT11 MLNR MLYCD MMP11 MMP15 MN1 MNDA MNT MON1B MORC2 MOV10L1 MPC2 MPHOSPH6 MPPED1 MPRIP MPST MPZL1 MPZL2 MPZL3 MR1 MRM3 MROH5 MROH6 MROH9 MRPL40 MRPL55 MRPL9 MRPS14 MRPS21 MRPS31 MRTFA MSANTD4 MSTO1 MTFP1 MTHFSD MTMR11 MTMR3 MTR MTRF1 MTSS1 MTSS2 MTX1 MVD MYBBP1A MYBPH MYC MYH10 MYH13 MYH2 MYH3 MYH4 MYH9 MYO15A MYO18B MYOC MYOCD MYOG NAA16 NAA38 NAE1 NAGA NARF NATD1 NAV1 NAXE NCAM1 NCAPH2 NCF2 NCF4 NCOR1 NCSTN NDEL1 NDRG1 NDRG4 NDUFA6 NDUFB9 NDUFS2 NECAB2 NECTIN1 NECTIN4 NEFH NEK2 NEK3 NEK5 NEK7 NENF NES NEURL4 NF2 NFAM1 NFASC NFAT5 NFATC3 NHLH1 NHLRC3 NIBAN1 NID1 NIP7 NIPSNAP1 NKAPD1 NLGN2 NLRP1 NLRP3 NLRX1 NME7 NMNAT2 NNMT NOB1 NOL12 NOS1AP NPAT NPHS2 NPL NPLOC4 NPR1 NPTX1 NPTXR NQO1 NR1I3 NRBP2 NRN1L NSL1 NSMCE2 NT5M NTAQ1 NTMT2 NTN1 NTPCR NTRK1 NUAK2 NUCKS1 NUDCD1 NUDT15 NUDT17 NUDT7 NUF2 NUFIP1 NUP133 NUP210L NUP50 NUP88 NUTF2 NVL NXN NXPE1 NXPE2 NXPE4 OAZ3 OBSCN OC90 ODF4 ODR4 OGFOD3 OLFM4 OLFML2B OPLAH OPN3 OPTC OR10J1 OR10J5 OR10K1 OR10K2 OR10R2 OR10T2 OR10Z1 OR11L1 OR14A16 OR14C36 OR1A1 OR1A2 OR1C1 OR1D2 OR1D4 OR1E2 OR1G1 OR1L8 OR2B11 OR2C3 OR2G2 OR2G3 OR2L13 OR2M2 OR2M4 OR2M7 OR2T1 OR2T12 OR2T27 OR2T34 OR2T6 OR2T8 OR2W3 OR3A1 OR3A2 OR3A3 OR6F1 OR6K2 OR6K6 OR6N1 OR6N2 OR6P1 OR6Y1 OR9H1 OSBP2 OSGIN1 OSM OTUD7B OXLD1 P2RX1 P2RX5 P2RX6 P4HB PACC1 PACSIN2 PAFAH1B1 PAFAH1B2 PANX2 PAPPA2 PAQR6 PARK7 PARP1 PARP10 PARVB PARVG PATZ1 PBX1 PBXIP1 PCNX2 PCP4L1 PCSK7 PDC PDE6G PDP2 PDXP PDZK1 PEA15 PEAR1 PELP1 PEMT PER1 PER3 PES1 PEX11B PEX19 PEX26 PFAS PFDN2 PFKFB2 PGBD2 PGBD5 PGLYRP3 PGLYRP4 PGS1 PHAF1 PHETA2 PHF11 PHF20L1 PHF21B PHF23 PHF5A PHLDB1 PHLPP2 PI4KA PI4KB PICK1 PIEZO1 PIGC PIGL PIGM PIGR PIK3C2B PIK3IP1 PIK3R5 PIK3R6 PIP5K1A PIRT PISD PITPNA PITPNB PITPNM3 PIWIL3 PKD1L2 PKD1L3 PKDREJ PKLR PKP1 PLA2G15 PLA2G3 PLA2G4A PLA2G6 PLCG2 PLD2 PLD5 PLD6 PLEC PLEKHA6 PLEKHG4 PLEKHO1 PLET1 PLLP PLSCR3 PLXNA2 PM20D1 PMF1-BGLAP PMFBP1 PMP22 PMVK PNPLA3 PNPLA5 POGK POGLUT3 POGZ POLDIP3 POLR2A POLR2C POLR2F POLR3C POLR3GL POLR3H POSTN POU2AF1 POU2AF2 POU2AF3 POU2F1 POU5F1B PPARA PPFIA4 PPIL2 PPM1F PPP1R12B PPP1R16A PPP2R1B PPP2R5A PPP6R2 PRAME PRCC PRDM7 PRELP PRG4 PRKAB2 PRMT7 PRODH PROSER1 PROX1 PRPF3 PRPF8 PRPSAP2 PRR14L PRR5 PRR9 PRRC2C PRRX1 PRSS38 PRSS54 PRUNE1 PSCA PSEN2 PSKH1 PSMB4 PSMD4 PSMD7 PTGS2 PTK2 PTP4A3 PTPN14 PTPRC PTS PUF60 PVALB PVALEF PYCR2 PYCR3 PYHIN1 QSOX1 QTGAL RAB29 RAB36 RAB39A RAB40B RAB4A RABEP1 RABGAP1L RABIF RABL2B RAC2 RAD21 RAI1 RALGPS2 RANBP1 RANBP10 RANGAP1 RAP1GAP2 RASAL2 RASD1 RASD2 RASSF5 RB1 RBBP5 RBFOX2 RBFOX3 RBM34 RBM7 RBX1 RC3H1 RCBTB1 RCBTB2 RCOR3 RCSD1 RCVRN RD3 RDX REN RERE REXO2 RFLNB RFNG RFPL1 RFPL2 RFPL3 RFWD3 RFX5 RGCC RGL1 RGL4 RGS1 RGS13 RGS16 RGS18 RGS2 RGS21 RGS4 RGS5 RGS7 RGS8 RGSL1 RHBDD3 RHBG RHOU RHPN1 RIBC2 RIIAD1 RILP RIPOR1 RIT1 RNASEH2B RNASEL RNF115 RNF139 RNF166 RNF185 RNF187 RNF2 RNF213 RNF214 RNF215 RNF222 RNF26 RNPEP RO60 RORC RPA1 RPAIN RPH3AL RPL13 RPL26 RPL3 RPL8 RPRD2 RPS19BP1 RPS25 RPS6KA1 RPS6KC1 RPTN RPTOR RRP15 RSPH14 RTCB RTL6 RTN4R RTN4RL1 RUBCNL RXRG RYR2 S100A1 S100A10 S100A11 S100A12 S100A16 S100A2 S100A4 S100A5 S100A7 S100A8 S100A9 SACK1F SAMM50 SAT2 SBF1 SC5D SCAMP3 SCARF1 SCARF2 SCCPDH SCIMP SCN2B SCN4B SCO1 SCRIB SCRT1 SCUBE1 SCYL3 SDCCAG8 SDE2 SDF2L1 SDHC SDR42E1 SEC14L2 SEC14L3 SEC14L4 SEC14L6 SEC16B SELE SELENBP1 SELENOM SELENOO SELL SELP SEMA4A SEMA6C SENP3 SERPINC1 SERPIND1 SERPINE3 SERPINF1 SERPINF2 SERTAD4 SETD6 SETDB1 SETDB2 SEZ6L SF3A1 SF3B3 SF3B4 SFI1 SFT2D2 SGSH SGSM2 SGSM3 SH2D1B SH2D2A SH3BP1 SH3BP5L SHANK3 SHBG SHC1 SHCBP1L SHE SHISA6 SHISA8 SHISAL1 SHMT1 SHPK SIAH3 SIDT2 SIK2 SIK3 SIPA1L2 SIRAL2 SLAMF1 SLAMF6 SLAMF7 SLAMF8 SLAMF9 SLC12A4 SLC13A5 SLC16A11 SLC16A13 SLC16A8 SLC19A2 SLC22A31 SLC25A1 SLC25A10 SLC25A11 SLC25A15 SLC25A17 SLC25A18 SLC25A30 SLC25A35 SLC25A44 SLC26A11 SLC26A9 SLC27A3 SLC2A11 SLC2A4 SLC2A7 SLC30A1 SLC30A10 SLC30A8 SLC35F2 SLC35F3 SLC37A4 SLC38A10 SLC38A7 SLC38A8 SLC39A1 SLC41A1 SLC43A2 SLC45A3 SLC45A4 SLC47A1 SLC47A2 SLC52A1 SLC5A1 SLC5A10 SLC5A4 SLC60A1 SLC7A4 SLC7A5 SLC7A6 SLC7A6OS SLC9A5 SLC9C2 SLN SLURP1 SMARCB1 SMC1B SMCP SMCR8 SMG5 SMG6 SMG7 SMIM2 SMIM45 SMPD3 SMTN SMYD2 SMYD3 SMYD4 SNAI3 SNAP29 SNAP47 SNAPIN SNRPD3 SNRPE SNTB2 SNU13 SNX27 SNX29 SOAT1 SOX10 SOX13 SPATA17 SPATA22 SPATA33 SPATA45 SPATC1 SPDYE4 SPECC1 SPECC1L SPG7 SPIRE2 SPMIP3 SPMIP8 SPNS2 SPNS3 SPRR1A SPRR1B SPRR2B SPRR2D SPRR2G SPRR3 SPRR4 SPRTN SPRYD7 SPTA1 SQLE SREBF1 SREBF2 SRGAP2 SRP9 SSR2 SSTR3 ST3GAL1 ST3GAL2 STOML3 STUM STX6 STX8 SUCLA2 SUCO SUGT1 SULT4A1 SUN2 SUSD2 SUSD4 SV2A SWT1 SYCE1L SYCE3 SYN3 SYNGR1 SYNGR2 SYT11 SYT14 SYT2 TAB1 TADA1 TAF1A TAF1C TAF5L TAFA5 TAGLN2 TANGO2 TANGO6 TARBP1 TARS2 TAT TATDN1 TATDN3 TBC1D10A TBC1D16 TBC1D22A TBCD TBCE TBX1 TBX19 TCF20 TCF25 TCHH TCHHL1 TCN2 TDRD10 TDRD5 TDRKH TECTA TEDDM1 TEF TEKT1 TEKT3 TERB1 TERF2 TERF2IP TEX12 TEX19 TEX35 TFB2M TFIP11 TG TGFB2 THAP7 THEM4 THEM5 THEM6 THOC5 THSD1 THY1 TIMM17A TIMM22 TIMM8B TIMP3 TIPRL TK1 TK2 TLCD3A TLR5 TM4SF5 TMC6 TMC8 TMCC2 TMCO1 TMED6 TMEM107 TMEM11 TMEM121B TMEM170A TMEM183A TMEM184B TMEM208 TMEM220 TMEM231 TMEM25 TMEM63A TMEM65 TMEM71 TMEM81 TMEM9 TMEM95 TMOD4 TMPRSS13 TMPRSS4 TMPRSS5 TMPRSS6 TNFRSF11B TNFRSF13B TNFRSF9 TNFSF11 TNFSF12 TNFSF18 TNFSF4 TNN TNNI1 TNNT2 TNR TNRC6B TNRC6C TOB2 TOM1 TOM1L2 TOMM20 TOMM22 TONSL TOP1MT TOP3A TOP3B TOR1AIP1 TOR1AIP2 TOR3A TP53 TP53BP2 TPM3 TPPP3 TPR TPST2 TPT1 TRABD TRAF3IP3 TRAF5 TRAPPC2L TRAPPC4 TRAPPC9 TRARG1 TRHR TRIB1 TRIM11 TRIM13 TRIM29 TRIM58 TRIM67 TRIOBP TRMT1L TRMT2A TRMU TRPC4 TRPS1 TRPV1 TRPV2 TRPV3 TSACC TSEN15 TSNARE1 TSNAX TSNAXIP1 TSPAN10 TSPO TSR1 TST TTC12 TTC13 TTC19 TTC24 TTC28 TTC38 TTC39B TTLL1 TTLL12 TUBA8 TUBGCP6 TUFT1 TVP23C TVP23C-CDRT4 TXN2 TXNIP TXNL4B TXNRD2 TYMP UAP1 UBAP2L UBB UBE2G1 UBE2L3 UBE2Q1 UBE2T UBE4A UCHL5 UCK2 UFC1 UFD1 UFM1 UHMK1 ULK2 UPB1 UPK2 UQCR10 URB2 USF1 USH2A USP10 USP18 USP2 USP22 USP28 USP36 USP43 UTP14C UTP23 UTP25 UTP4 UTS2 VAC14 VAMP2 VAMP3 VAMP4 VANGL2 VASH2 VAT1L VPREB1 VPREB3 VPS11 VPS28 VPS36 VPS45 VPS4A VPS53 VPS72 VPS9D1 VSIG8 VWA8 WASHC5 WBP2NL WBP4 WDFY2 WDR26 WDR45B WDR59 WDR64 WDR81 WFDC1 WNT3A WNT7B WNT9A WRAP53 WSCD1 WWOX WWP2 XAF1 XBP1 XCL1 XCL2 XKR3 XPNPEP3 XPR1 XRCC6 YBX2 YDJC YOD1 YPEL1 YWHAE YWHAH YY1AP1 ZBED4 ZBTB16 ZBTB18 ZBTB37 ZBTB4 ZC3H11A ZC3H12C ZC3H13 ZC3H18 ZC3H3 ZC3H7B ZCCHC14 ZDHHC7 ZFHX3 ZFP1 ZFP3 ZFP41 ZFP90 ZFPM1 ZFTRAF1 ZMAT5 ZMYND15 ZNF124 ZNF16 ZNF18 ZNF19 ZNF23 ZNF250 ZNF251 ZNF276 ZNF280A ZNF280B ZNF281 ZNF286A ZNF287 ZNF319 ZNF34 ZNF496 ZNF517 ZNF572 ZNF594 ZNF623 ZNF624 ZNF648 ZNF669 ZNF670 ZNF672 ZNF678 ZNF687 ZNF695 ZNF696 ZNF7 ZNF707 ZNF74 ZNF750 ZNF778 ZNF821 ZNRF1 ZNRF3 ZP4 ZPR1 ZSWIM7 ZW10 ZZEF1

Column: 13073_2018_601_MOESM3_ESM.xlsx-Table_S2-Table_S2_T-test_results_for_Chemotherapy-arm_between_GR_and_NR_before_any_treatment
Caption: category after multiple testing correction (FDR q value < 0.05). Ninety-seven genes, located at **3**  Table S2. Genes and loci with significantly difference in logR estimates between the two extreme response groups GR and NR (t-test, FDR p-value < 0.05), unique for the Chemotherapy arm. (XLSX 13 kb)
Genes (96): AKR1E2 AMMECR1L ANKRD16 ARFIP1 ARV1 ATP5F1C BEND7 BLTP2 BRK1 C11orf58 CCDC12 CDC123 CEBPG CFAP97 CNOT8 COMMD2 DARS1 DCP1A DCTN4 DELE1 DHTKD1 DHX30 DHX36 DHX8 ERC1 EXOC8 EXOSC9 FBH1 FBXO38 FBXO8 FH FSAF1 GDI2 GNPAT GOSR1 GPATCH1 GTPBP4 GYG1 HEATR1 IGIP IK KIN KLF6 LARP4B MAU2 MCM10 MED30 MED7 METTL14 MRPL22 MRPL45 MTR MYNN NDFIP1 NDUFS4 NEK4 NF1 NPRL2 NTPCR NUDT5 NUFIP2 PDCD10 PFDN1 PHYH PIGS PIK3C2A PITRM1 POLDIP2 PRIMPOL PRKCI PRPF18 PURA QRICH1 RAD52 RPS13 RPS3A SAAL1 SEC61A2 SEPHS1 SLU7 SMPD4 SUGP1 SUPT6H TAF3 TAOK1 TSNAX TUSC2 UBE2D2 UGGT1 UPF2 USP19 USP6NL VMA12 WDR33 ZMAT2 ZNF507
